Gene lists read by software from the paper's tables and supplementary files (Rummagene). Names were converted to human gene symbols, whatever the organism studied; row order is not kept.

Genes (9): IGSF6 FGD4 FAM43A GPR84 HPSE FZD5 ALDH2 ISG15 S1PR3
Column: 41467_2024_46560_MOESM1_ESM.pdf-12-CDKN2C_IFIT1

Genes (10): CD19 CD300E CD14 CLEC4C NCAM1 CD33 CD36 SELL PTPRC THBD
Column: 41467_2024_46560_MOESM1_ESM.pdf-59-Antigen

Genes (1657): DYRK2 DCAF12 MME RALY KLF6 PGS1 SSH2 TUBA4A LEF1 ZAP70 UBR5 CCDC69 TGFB1 PYGL UBN1 CTBP1 BRD2 DMXL2 LARP4B OS9 OAS1 SMARCA2 MYL6 CD37 AMPD2 PPP2R5A PPP1R15B DYRK1A SNX27 DIDO1 WBP2 AHCTF1 PHOSPHO1 FRY UNC13D MSN MAML1 SETD2 PARP9 MARCHF7 IFITM1 VIM ABHD5 CD46 CMTM6 TET3 AKT1 LILRA2 CPPED1 IFI44 TENT5C SIRPA PPP1R12B MT-CO2 GSPT1 ZBTB44 NAGK WIPF1 AKAP13 PADI2 PPP1R12A RNASET2 RASGRP4 CAP1 NIPBL ICAM3 ITGAX EEF2 CASC3 MAPK8IP3 BIN2 AKT2 OSBPL8 ESYT2 NDE1 TTN ATF7IP TYK2 PPP1CB BRWD3 RPL19 CERT1 MIDN RPS19 TBC1D10C DHX15 MAU2 FNBP1 TBC1D14 SORL1 FAM117A RNF24 VASP MTPN ARHGEF1 CXCR1 RPL18 TMBIM6 ITPK1 NFKBIA ARAP1 TYMP SLC19A1 KIAA0513 KLF2 TNFRSF1A LST1 ST3GAL2 TLR6 SH3GLB1 SMAD2 YWHAB APAF1 CALCOCO1 PPP1R10 HRH2 TKT LILRB2 NR2C2 PLEKHO1 SNX18 KDM2A PTTG1IP DDX60L TNRC6B EPB41 EMB WDTC1 CD47 G3BP1 FCMR RNF10 SQSTM1 ATG16L2 MCL1 AFF1 GBP2 ACAP1 ANK1 RORA IKZF3 MX1 ATP2A3 MICAL1 LBR ITM2B PI4KA RAB8B CRYBG1 SZT2 EPG5 MACF1 JAK3 ANP32A SIK3 FOXO3 CYRIA ZFC3H1 WSB1 GLIPR2 MYD88 CSNK1D CREB5 SMG1 ATM NHSL2 MT-CO1 RXRA JARID2 CAMK1D UBE2D3 CASP8 DUSP1 ACIN1 TNPO1 SEPTIN6 CSF2RB UBALD2 CIITA GSTK1 NUMB ZNF451 TMEM259 IFNGR1 DGKZ RIOK3 LARP1 MAT2B FBRS LPGAT1 S100A4 EFCAB14 CCNL1 UBE2B HSP90AA1 LYN SP1 ARPP19 TAP1 MAP4K4 PHF12 STAG2 LENG8 ADGRE5 FPR2 TLR8 CTSZ RBM38 SULT1B1 HNRNPC RPS13 CFL1 MYADM H3-3B KLF7 RPS3A PKN1 UBA7 LRP1 MBOAT7 LRRK2 ITGB2 KCNJ2 TMED10 CXCR4 TRIM33 DDX6 TRIM25 PACS1 PLXNB2 MS4A1 HLA-B TPM3 TP53INP1 NUCB1 ADA2 STX7 CST3 DENND2D UBA52 PML CDV3 DYNC1H1 RARA ZFP36L2 SUN2 FAM111A CYTH4 RUNX1 RGS2 ABI1 INTS6 USP34 ZBTB34 RPL35A TNFAIP2 RBM47 GIGYF1 RBM23 RMND5A ABR SH2D3C CYBC1 TOR1AIP1 APLP2 WDR82 FOXO4 GIT2 TUG1 HNRNPA3 PARP12 HEMGN S100A11 ITGA5 ZER1 FLOT2 DNAJC5 TIMP2 HNRNPU TLK1 MAPKAPK3 MORC3 BTG1 HSPA6 ZNF24 ZNF641 CSNK1A1 EVL SLC45A4 TSC22D4 RGS14 AP1G1 ECE1 BMP2K CYBA CMPK2 IGF1R IL6ST HECA TMC8 ARPC5 ASCC2 RASGRP2 CMIP GLRX RAP1B VNN2 PSMF1 MT-ND2 HSH2D GRN ARPC4 FAM8A1 RPL9 PIAS1 FLII IL4R CLEC12A RTN4 SYK ITSN2 ST6GAL1 LRBA FYN TNFSF13B PRMT2IP TRIM56 ANKRD44 MKLN1 TMEM71 PRRC2A ELOVL5 SLC43A2 MT-ND1 CTSA SMCR8 TMEM123 GNA13 PLCG2 S100A8 ACTR3 RFLNB CDKN1B RPS8 PHF20L1 PSEN1 IGF2R EVI2B NFAT5 CD55 TMC6 EIF4EBP2 SPG7 PILRA CCL5 ITGAL CNPPD1 CUX1 RELT MT-ND4 UBA1 MARCHF6 SKP1 RGS18 GIMAP4 NCOA2 SLC6A6 RIGI MX2 JADE2 RPN1 BAG6 CELF2 CANX IFNAR1 DEF8 AAK1 STX11 NAP1L1 ZBTB18 IRF2 TET2 RPL12 NOTCH1 RPL10 ERGIC1 RHBDF2 XRN1 TRIM22 RPL14 CDC42SE1 ARFGEF1 TBC1D1 ALPK1 PLEK RIN3 SH3BP2 MECP2 HLA-DRA DDX60 ORAI2 TANK SUSD6 DDX5 PARVG CD52 AP2B1 RABGAP1L FCGR3B FUS FAM91A1 GNLY SMCHD1 MYO9B UPF1 TLN1 MARCHF1 EML4 GPATCH2L HNRNPUL1 CLEC2D IDS INPP4A FBXL5 DCP2 C9orf72 HNRNPDL GAS7 ARHGAP45 YPEL5 CCM2 TGFBR1 ITPRIP PTAR1 HDAC4 FLI1 ILF3 SLFN5 ANPEP SOD2 LNPEP LYL1 PFDN5 SEMA4D TLR2 ENO1 PAPOLA SLC25A37 PPP6R3 R3HDM4 RPL13A NONO PPP6R1 PPP1R9B STK40 MOB3A RBL2 RFFL AKNA SLC38A1 CELF1 FTL JAML DYSF PLEKHA2 YTHDF3 TMEM154 RPL21 SDCBP XAF1 DOCK10 ITCH ACTN1 UBXN4 MIER1 BAZ2A USP25 PELI1 RPL30 CBL DPEP2 SRSF3 TNFRSF10C BAZ1A HLA-DRB1 KLF3 NBEAL2 NCOR1 STOM FKBP1A CALM3 TCF20 PCBP2 FAM78A ACAP2 WWC3 MT-CO3 KIAA0319L HDGF ANKRD13D MTMR10 CHMP1B CALM2 IFNGR2 AQP9 TNIP1 BASP1 MEGF9 ISG15 TCF7 IQGAP2 PDE7A HERC5 BTAF1 TALDO1 PIK3IP1 TPT1 USP3 ASAP1 BRAF ZBTB37 RPL29 SET ITPKB CARD8 JMJD1C IFITM2 CTSS GPBP1 IL13RA1 PAK1 SERINC5 GPCPD1 CLK1 DIAPH1 ASH1L EIF4A2 STAT2 OGA SYNRG NCKAP1L NUP50 RPLP1 NEDD9 SH2B3 HIVEP2 PSME4 PRKD2 STAT3 PTPN18 TLE4 RPS6 PSTPIP1 CYP4F3 VMP1 TNFSF10 LASP1 ATRX LAMP2 EEF1A1 LYZ GAK UBR4 TRAF3IP3 TENT2 MARCHF8 RC3H1 TLR1 RSAD2 MPRIP WARS1 DENND4B AFF4 IGSF6 DICER1 RPLP2 GRINA SNRK IQGAP1 MPEG1 PLAC8 SLC4A1 EIF2S3 GMIP YWHAZ RHOA SEC16A RCSD1 ZNF148 FFAR2 ARHGDIB CNBP PNPLA2 HM13 VSIR SSR1 STT3B NDEL1 KIF21B WDFY4 RAB11FIP1 RPS2 BAG1 MOB1A THRAP3 PIEZO1 CCR7 KLF13 PFN1 OGT SYNE1 BRWD1 STK24 PSMB9 ZMYM2 MGRN1 RPS15 UBB CD93 RASSF5 TMBIM1 INPP5D WAS NFE2 GNB4 CAPN2 ZCCHC2 XPO1 FCGR2A PLCB2 PDCD6IP RNF11 ZEB2 IFI44L PRKCH PCNX1 FAR1 UBXN2B CXCR2 SNX1 LCOR LY6E KANSL1 PPP4R3A SESN3 SAMD9L ZNF207 GIMAP6 BPTF SLC16A3 CDS2 ARRB2 MSL2 PPM1F SPOPL PGK1 TBL1XR1 DENND3 DGKD ZC3HAV1 IL7R RBPJ FYB1 NAP1L4 STK4 GDI2 SPCS3 ARHGAP26 TPD52L2 CTSC CSNK1G2 RALGAPA2 RPS6KA1 FGD2 HUWE1 GPX1 CYBB PARP10 C11orf21 GPBP1L1 CNOT1 ST8SIA4 ELF4 SLC12A9 SLC38A2 STAT1 DIP2B CDK13 CD74 KIDINS220 MBOAT2 PDE3B TUT7 RPL7 RERE PHF21A APOL6 TAPBP SPEN CLTC GBP5 RPL4 UCP2 RPL6 SON CORO1A BCLAF1 SRSF5 GCA PJA2 ACOX1 HPS1 CSK H2AC6 GAB2 HIPK3 HBB TANGO2 CDC42 BTN3A1 SLCO3A1 GRK2 USP22 FNIP1 SH3BGRL FKBP15 SECTM1 RBMS1 NOTCH2 CTDSP1 CAPZA1 TMEM33 MICAL2 SF1 TPM4 AGTPBP1 ATXN1 KCNJ15 RAB10 BRD4 NUFIP2 ITPRID2 AP2A1 BNIP2 EPS15 RASSF2 HSD17B11 TASOR LTA4H RPL13 ARHGEF6 KMT2D PTPN6 IFITM3 RPL7A QKI EIF4E3 KDM4B ELK4 PREX1 RPL28 HERC1 PRKCB EIF3E PBXIP1 ABLIM1 NLRP1 MKNK2 RNF44 PABPC1 ADAR ST3GAL1 PACSIN2 ADIPOR1 GNAQ HLA-C PRKDC WDR1 PCF11 STAT5B NXF1 SEC14L1 AP1S2 PBX2 OAS2 CREBRF RPL32 TRIM58 FAM120A SH3KBP1 BOD1L1 STEAP4 IRAK3 TPR EXOC7 RBM5 PRKACB MAX ADPGK CPEB4 MYH9 RANBP10 MARK2 SRRM2 CD48 GLUL BTN3A2 NOP53 ZDHHC20 EIF2AK1 ARF3 RNASEH2B CTDSP2 SIRPB1 PIM2 ZNF655 SPAG9 SBNO2 GRAMD1A FOXP1 RNF13 TRAFD1 RAB3D SYNE2 PXN ABHD2 GLG1 KDM3B ZNF516 STK10 RNF130 RNF169 STX3 IL10RA RPLP0 CACUL1 PTBP1 SNN PAN3 ANKRD11 PDCD4 ELF2 SASH3 DTX3L DOCK2 RHOQ EIF4G2 CD36 ADGRE3 CEMIP2 UBC HERC3 AMD1 LAT2 KMT2E CHD2 H3-3A WDFY3 IFIT5 CPD CCNT2 PRR14L NUP210 SPATA13 C6orf62 CHST11 LILRA1 PGGHG HIPK1 RTN3 RSRP1 GNAS ZNF33A PLEKHG3 MEFV ARPC3 TLR4 LYST BCL11A MLXIP ALOX5 TNRC18 SKAP2 MAPK1 GRB2 STK38 SNCA SH3BGRL3 DCUN1D1 ITPR2 RAF1 EIF2AK2 GNS DPYD PLXNC1 CTBS B2M ARPC2 BSG HNRNPH1 RPL15 LDLRAP1 SERINC1 IFI16 SPTLC2 TLE3 UTRN NUAK2 PLEKHM1 CYB5R4 GNB1 CREB1 MED28 HDAC7 STXBP5 TRA2B FMNL1 PLEC CD3E ZBTB7B CNOT6L KLHL21 KAT6A ELF1 NCF4 TSPAN14 MAP3K3 MSRB1 ADCY7 GATAD2B JAK1 BLTP1 RPS6KA5 ANXA2 CAPRIN1 EIF1 NFATC3 FGD3 SPOCK2 PIK3R5 MEF2D PPP4R3B PTGES3 CEP350 FAM107B OAZ2 RPS16 ZZEF1 PTBP3 ABTB1 CTSB PRDX6 GBP1 FOSL2 CAPZB VCAN ARID4B ENTPD1 ACTR2 ZFP36L1 EIF5 SARAF TNS1 B4GALT1 CASP1 ATP6V1A FGL2 EDEM1 ETV6 RAB37 RPL37 IL17RA CAMK4 EWSR1 SETD1B PTMA ATP2B1 HACD4 RAB1B RPL5 HYCC2 BCL9L RAC2 UBE2H PPP1R18 ZNF646 SRSF11 ROCK1 DOK3 NSD1 GAPDH NCF1 IVNS1ABP ZYX TRIP12 RGS19 APOBEC3A MKRN1 ZNF592 DAZAP2 PLXDC2 ATP6V0D1 PSME1 ISG20 PCBP1 NKTR UBXN6 PCM1 VPS8 MTMR3 CHST15 CYTH1 CCDC88C PLEKHO2 TM9SF2 PHYKPL VPS13D SERPINB1 CREBBP ERBIN S100A6 RETREG2 BIRC6 SHKBP1 ARID1B NR3C1 XPO7 ANXA11 CLIC1 ZFAND5 IST1 C16orf54 PTPRJ MPP1 WNK1 THEMIS2 PPP4R1 PARP4 MXD1 IRAG2 PPM1A GTPBP1 ARHGAP30 NHERF1 OAS3 IQSEC1 SFT2D2 RNPEPL1 OASL DMTN ELMO1 RBMX ZDHHC18 DENND5A PKN2 ARF6 PPIA RC3H2 SERINC3 CYLD YBX1 RBM26 NRDC RASA2 HNRNPA2B1 RPS20 SP100 UBE2L6 KAT2B NABP1 AGO2 CDC50A ARF1 SERPINB9 PAK2 KPNA4 GNAI2 DAPP1 FOXN2 ARRB1 FCGR3A CD164 APOL2 CCND3 CD300A EHD1 SP3 WASF2 SMAP2 PCGF5 FTH1 VCL SNX3 ETNK1 COTL1 CYRIB JUNB CASP4 HNRNPL ATP2B4 SLC12A6 MYO1G MBP MED15 PIK3AP1 FRYL GYPC PAG1 ARAP2 DOCK8 MAP7D1 IL6R PTPN4 FPR1 PECAM1 SRSF6 EHBP1L1 YY1 RNF213 MED25 TC2N HP1BP3 GRAP2 CALR PDE4B SAMD9 DR1 SENP6 LRRC25 MED13L SNRNP70 PCSK7 PPP1R3B MVP IFIT3 ZFP36 SHISA5 SATB1 AHNAK HSP90AB1 IPMK NIBAN1 PICALM SELL SIPA1L1 PRKAR1A SNRNP200 EIF5A RBM33 CYFIP2 NTNG2 RPL23 NCF2 UNC93B1 GNB2 MRTFA FERMT3 SLC11A1 BIRC2 DOCK11 ADD3 CARS2 ARHGDIA ANXA6 DGLUCY KCNAB2 TMOD3 LSP1 TMEM127 MMP25 KCTD12 UBE2J1 RPS18 GRK6 MAP3K5 KMT2A ZBP1 ATP11B SFPQ LBH CAVIN2 PRMT2 ARL6IP5 NBN BACH1 RPS4X ACSL1 MARF1 WAC HELZ DUSP6 SEPTIN7 MYL12B NAMPT MDM2 RAB5B PUM2 RIF1 CAB39 CDC42SE2 TRIM38 RBM25 PIM1 NUP98 USP4 PHC3 NINJ1 DDX39B FECH PIK3CG FGR RPL10A LAPTM5 MORF4L1 HBP1 MARK3 RPL37A PTPRC SIPA1 HLA-F OGFR XRCC5 KDM6B SPI1 LRRFIP1 FAM53C ADAM8 LRP10 OGFRL1 SPN HDLBP IKZF1 PTEN HECTD4 BTG2 RALGAPB BNIP3L RBM39 ADGRE2 ASAH1 STK17B NACA FNDC3B MGAM PHC2 CCNI MON2 RAP1GAP2 IFI6 CALCOCO2 MAP3K2 LILRB3 SCLT1 HLA-DPA1 DDX3X GBP4 CGGBP1 ATP8A1 USP9X MAP2K3 CNN2 SETD5 USP24 INO80D RBBP4 GPSM3 IFIH1 CHD1 FCN1 LIMK2 GK USP15 KHNYN RPS28 SNX13 RB1CC1 SPTBN1 MYO1F PTAFR UBR2 RPS5 SELENBP1 TEP1 PIK3CD SF3B1 KDM5A RPS7 PRPF40A SRGN AOAH SLC40A1 SAMHD1 TREM1 MIDEAS UBE2D1 RAB31 RPS3 LCP2 LITAF CD14 SHOC2 VPS13B MAP3K1 ABCA7 PRDM2 RAP1A GNG2 RPS6KA3 ZMIZ1 EP300 HCK SAT1 PTK2B NT5C2 RNF19B FRAT2 TMEM164 DNM2 SETX CEBPB TNFRSF14 TNK2 ARHGAP4 EPSTI1 MAST3 MGAT1 SLC25A39 ANKRD13A LAP3 GLS WDFY2 ITK RASSF3 SELPLG TYROBP ATP6V1B2 MDM4 SPECC1 CD6 FCGRT AP5B1 HIF1A CSF3R PSAP ESYT1 RPS9 NCOA4 GLT1D1 PDK1 HNRNPF RNF149 BTF3 KDM5C CLK3 RAD21 PPBP TAB2 CBX7 GSN BCL11B BLTP2 IMPDH1 VCPIP1 ACTG1 SPG11 PPT1 RESF1 GLIPR1 BAZ2B IL1RN IL16 PLSCR1 RAB14 TMEM131L FURIN MGAT4A MACROH2A1 PCMTD1 DENND4A RPS11 COP1 TXNIP AP2M1 P2RY13 PNRC1 TCIRG1 MAN2A2 KDM7A GUK1 PHF3 TRAK2 BCL6 YPEL3 ACTB CD4 TSC22D3 MS4A6A ACTN4 ARHGEF2 ARHGAP27 USP32 RBCK1 HNRNPA1 SERF2 SEC62 PGD HLA-E NBR1 STRADB SNX10 RAPGEF1 TCP11L2 XPO6 CNPY3 AGO4 ACSL4 ARL4C PSD4 ADD1 ARID1A LFNG RPL8 MAVS FLOT1 GSK3B LPP CYTIP MSL1 ARHGAP15 WASHC4 TNFAIP8 HNRNPK KMT2C MXI1 NEK7 VAPA NT5C3A CAT NUP153 DBNL TGFBR2 EGLN1 RIPOR2 PHIP SERPINA1 FBXO7 PARP14 DOCK5 MBNL3 CD44 CX3CR1 HK3 FLNA HLA-A TMX4 POLR2A HAPSTR1 PRKCD PKM ADAM19 HELZ2 UBQLN1 SLA MNDA SF3A1 MAP3K11 TRAM1 PPP3R1 TMSB10 CDK12 NRGN STX16 SNX20 ZNF638 SP110 NADSYN1 PNISR ITGAM CALM1 ZNFX1 GNAI3 MARCKS DGCR2 NUMA1 KPNB1 CSDE1 TBXAS1 RAB7A APBB1IP LCP1 CFLAR HSPA8 NCOA3 CRLF3 F13A1 MT-CYB PRRC2C ARHGAP9 RREB1 TACC1 IFIT1 CCR1 ANKRD17 FKBP8 PTPN12 CFP FAM53B CLEC7A CCNDBP1 NIN ATP5F1B TMEM140 NCOA1 TAGLN2 EIF3H KAT7 CPSF6 TUBA1A PIKFYVE ZNF217 ERAP1 MCTP2 PRPF8 NPRL3 ARK2N BCL2L1 ZNF652 ANKRD12 HCLS1 RAB8A PTPRE TMEM63A SOS2 EIF4B ETS1 RICTOR MAZ PISD CHD3 HMGB1 SLC2A3 SCAF11 CDC42EP3 MYL12A CAPZA2 SBF1 TMSB4X RHOB RPS23 TNFRSF1B ALAS2 CIRBP ATF6 PTP4A2 BIRC3 ARHGAP25 UHMK1 TLE5 NUB1 CEACAM3 PAFAH1B1 IRF1 TUBB RPS12 TGOLN2 ADAM10 EEIG1 TRANK1 CAMK2G SNAP23 ANKFY1 LGALS9 LPCAT2 DMTF1 CTNNB1 KIAA0232 WWP2 ARRDC3 RNF166 RPSA JAK2 PPP2R5C GUCD1 SEPTIN9 HLA-DPB1 GATAD2A CCND2 NLRC5 KCNE3 YBX3 MYO15B S1PR4 RPL3 LIMD2 RPS14 MED13 OAZ1 CAST OST4 CCNY KIAA0040 ATP11A MLLT6 MBNL1 PIP4K2A SLC44A2 DNAJB6 SEPTIN2 NFAM1 ITGA4 TAGAP IFIT2 IRF7 ANXA1 PLBD1 C5AR1 SYNE3 MYCBP2 RPL23A TRIM8 RACK1 VPS13C RAB11FIP4 DDX17 CD53 YOD1 ZNF106 ATP5F1A N4BP1 RASA3 RHOG N4BP2L2 DGKA FOXN3 TAOK1 EFHD2 RPS25 S100A9 MAPK14 TRRAP ZNF117 NADK EEF1D STAT6 VAV1 NSD3 LPIN2 CAMKK2 SIRPB2 RPL18A WDR26 ZNF292 RGL2 MIMS2 SLC6A8 TUBB1 PARP8
Column: 41467_2024_46560_MOESM3_ESM.xlsx-Figure_S4A-E-Figure_S4B

Genes (14): IFIH1 IRF7 RSAD2 CXCL10 OAS3 RIGI IL1B C1QB SERPING1 HERC5 DDX60 IFIT1 DHX58 OAS1
Column: 41467_2024_46560_MOESM3_ESM.xlsx-Figure_S9A-C-Figure_S9B

Genes (496): CGREF1 CAMK2N2 TMEM215 FMO1 SLC4A11 MMEL1 RSPH1 KCNE3 RGS14 EGFL8 CHODL RNF212B DLGAP1 LRRC25 NETO2 PWP2 C16orf90 ZNF697 CACNA1S HOXC4 MATK SERF2 GPAT3 IFI6 OGFRL1 STK32C IRF7 PTGES3L CYSLTR1 UBALD2 DGKI SGK2 CENPE H2BC5 FKBP8 RAB10 NPIPA8 SELENOS CYBA CXCL5 CTSC TRIQK IL40 ZNF148 NDUFB10 C10orf95 ANKRD9 PCBD1 HHIPL2 RNF152 BCAP31 ARHGEF25 CLEC2B RAB35 EBI3 GIPC1 CYP26C1 VSIG8 KHDRBS3 CPNE8 SALL4 TKT OCLN CIMAP1B CCDC149 MTLN CCDC77 ARHGAP39 WNT5B ACOT9 GFUS ALDH2 PTPRT LSM14B TTLL11 ARL9 MS4A7 OSGIN2 ZNF593OS SPATA22 MYL6B SRL TONSL CYB5R3 ZNF474 CLEC18C IGSF6 SGSM1 C8orf82 HSPA6 NUMBL RNF207 PLS3 POU2AF3 MCAM TNFSF14 CYB5R4 SMTNL1 SQSTM1 SHISA5 CASKIN1 LOXL3 CD1D APOBEC3B IL1RAPL1 PSME1 RGS12 PTTG1 NBPF6 SACK1D MID1IP1 PIERCE2 MVB12A NEUROD4 ETV3L CCR1 GET3 OST4 NUCB1 MAP2K2 MOV10L1 DHRS2 WDR13 CD300E HCN3 PODXL2 LYL1 CTSW LHFPL1 MRAP2 PLEKHH3 CMKLR2 RAI2 RDH10 SOWAHD FAM43A MYG1 RSU1 POLR2L CYP3A4 SLC35F3 SHISA7 ACO1 PCGF5 MED16 HBQ1 CD68 H2BC18 AMZ2 VEGFA PDK2 EDF1 UCHL1 BATF2 RGS7 BOLA2B GGH GRK1 ZFYVE1 PSMB9 ARRB2 NR1H2 OVCH1 FGD4 CELA2B CMTM1 CTAGE9 PARP10 HERC5 CLMN E2F7 SDC4 FBLIM1 KCNG2 P2RY14 ARF5 PTRH1 RP2 H1-6 XIRP1 TUBB4B ACD TACSTD2 PGAP4 IGLL1 MCTP1 FHOD3 OIP5 ZDHHC1 HLA-A PLEKHG4B CCKBR NCAPH PGBD2 MAP3K1 MCM9 DPYD XNDC1N MIP MAP7 CCDC124 POU1F1 PAX2 GOLGA8R TRIM10 TMEM183A RSAD2 SPRYD7 SHROOM1 BRD7 BLOC1S3 FNDC8 KTI12 EMP3 CDKN2C OPLAH CFD CYP4F11 LILRB3 ACKR1 CCDC13 RGS19 FZD2 RHOV SLC30A8 GNG5 TYROBP RILP FES ELN VCAN GOLGA6B MYCL MST1R PPM1F NCAPH2 KNDC1 TLR3 GTF2A1L L3MBTL4 CMPK2 APOBEC3G IGSF8 TTC8 CMBL CATSPERZ C12orf56 SCN11A EPOR RUFY4 FSCN1 ECSIT ATXN3L GLTPD2 RAB20 MX1 SYNGR3 ZFP64 VCF1 APOE TMEM40 ZSWIM6 C1orf162 UBE2D3 ATG10 PCYT1B LY6E TUBA1B FBXO47 TIMM10 GPR83 H2AC18 KEL IFIT5 SH2D5 ANGPTL3 PDE8B SERPINA11 TPPP3 EBP SLC12A1 PTP4A3 ICAM3 MROH9 HMG20B COL14A1 SLC16A2 FUT7 LHX3 LRRFIP2 ANXA5 FOXB1 PXDNL HELZ2 PFKFB4 SEMA6D LY6G6F OAZ1 EPSTI1 ALOX5AP C16orf54 ZNF385B PDE10A PINK1 TMEM230 SLC25A28 COL20A1 PIEZO2 EXOC3L1 OR5B12 IFIT1 CLIC4 LRRC45 OR7C1 CCDC42 C14orf93 SLC39A13 FERMT2 CDKN2D NYNRIN FRMD4B TRIM63 C6orf58 GDF3 CPVL ICAM2 AIF1L FRS3 KCNMB2 TMUB1 MN1 ITIH4 SLC66A2 P2RY12 PDK4 SLC49A3 CDC42EP2 CHCHD3 SEMA3G NEU1 SIGLEC1 TYMP LRRC23 PLA2G7 ACAD11 CD63 ARAP2 GUK1 CMTM5 ZNF705D DDX3Y TUBA1A RRAS SLC2A9 TIGD3 CD5L KCNJ10 CCRL2 HOMER3 VAMP3 CD300A DDR2 CLEC1B IFNB1 LIMCH1 FAM3B CNPPD1 SNN MT1E PRDM8 CHMP1A PLD5 EOLA2 PIM3 LOC102725191 TMEM123 ISG15 GSK3A GRHL3 NCF2 PTCH2 HIRIP3 TWIST2 COL1A2 CAAP1 PLXNA2 PYCARD MIB1 RHBDF1 HADHB TLR4 GPR108 ASPRV1 FOXQ1 MORF4L2 OR52H1 HLA-DMA CITED1 EXOSC4 PTH2R DUSP23 CCS MSL2 IPO4 B3GLCT PLPP3 ATP6V0E1 TRPM4 FZD5 PRKCG FADD CIPC S1PR3 IFI30 HDX PLCB1 E2F4 RPEL1 CSTF2T KLF1 GALR1 IGF2 TMEM132B NMNAT2 SMIM9 MRC2 FCN1 TFIP11 TALDO1 SNX24 FAP H2AJ KRABD2 CYP51A1 ACOT7 BCL2L2-PABPN1 RNF31 NLRP7 DDAH2 FAM151B KLHDC8B ELOF1 RGS3 MRGPRE TMEM176B PLXDC2 EFNA3 NINJ2 RNF13 RANBP3L HPSE SLC10A4 SHISA9 MARCHF2 VPS25 EGFL7 ZMAT4 EFHD2 JPT1 C11orf68 SIL1 APOL4 FGD1 OTX1 MYBPHL THEM6 PSMB11 OR1Q1 BBS7 GLUL MEF2C RPS6KA4 MYBPC1 BLVRB IFI44L CCDC181 FOXO6 NEK2 CSKMT FAM47E ZBTB22 C2CD4D FGF18 GPR84 RPL26L1 VAMP7 NLRP6 RSPH3 RGPD5 PANX2 PDE2A DPP3 SLC34A1 JAKMIP1 PBX3 BIK
Column: 41467_2024_46560_MOESM3_ESM.xlsx-Figure_S9A-C-Figure_S9C

Genes (9): CD14 CD38 THBD CD69 PECAM1 IL3RA CD86 CD33 SELL
Column: 41467_2024_46560_MOESM3_ESM.xlsx-Figure_4A-name

Genes (27): HSPA1B PDLIM1 UGCG JUN IRF8 SNX3 FCER1A MTSS1 TSPAN13 BHLHE40 S100A9 CLEC9A MARCKS HSP90AA1 TCF4 THBD ADAM28 HSPA6 XCR1 MS4A7 CCDC50 HLA-DRB1 CXCL8 EGR1 FTL TMEM14A HES1
Column: 41467_2024_46560_MOESM3_ESM.xlsx-Figure_5B-Unnamed_6

Genes (22): RARA OAS3 C1QB IRF7 IFIT1 DHX58 BCL3 PTX3 HERC5 RSAD2 RIGI DDX60 IFIH1 CARD9 FCER1A IL1B CXCL10 SERPING1 PML ANXA3 ELANE OAS1
Column: 41467_2024_46560_MOESM3_ESM.xlsx-Figure_5F-G-Unnamed_1

Genes (12): PLSCR1 IFIT1 APOBEC3A OASL TAP1 RXRA IRF7 OAS1 OAS3 EIF2AK2 RSAD2 SP100
Column: 41467_2024_46560_MOESM3_ESM.xlsx-Figure_5F-G-Unnamed_10

Genes (72): BCL2A1 SERPING1 LAMP3 CCL8 DDX60 CXCL11 DHX58 RARA CCL20 ELANE IFNGR2 DAPK1 IFIT1 TNFSF13B RXRA IFIT3 FAM20C PLSCR1 PRRG4 C2 APOBEC3A CXCL10 HLX ST3GAL6 CD38 CASP1 RSAD2 HERC5 DOCK4 PML PSMB8 IFI27 MGST1 DSE C1QC BST2 SP100 IFITM1 TAP1 OAS1 IFIT2 RIGI IRF7 ATF3 OASL BCL3 HESX1 FCER1A C1QB IL1B SIGLEC1 PRKAR2B CSF2RA BIRC3 PSMB10 TNFAIP6 OAS3 PARP9 STAT1 PDGFC ZBP1 CARD9 MX2 PTX3 IFIH1 ANXA3 IL18 CSF2RB PDGFRL EIF2AK2 RBM47 USP18
Column: 41467_2024_46560_MOESM3_ESM.xlsx-Figure_7C-gene

Paper: PMC10923912
